Gene lists read by software from the paper's tables and supplementary files (Rummagene). Names were converted to human gene symbols, whatever the organism studied; row order is not kept.

Genes (5): BRD4 JAK2 ULK1 ULK2 ULK3
Column: 41467_2026_76711_MOESM1_ESM.pdf-3-IC50_nM

Genes (21): BECN1 GABARAP HIF1A NRBF2 PRKAG2 RAB7A RRAGC SQSTM1 STK4 ULK1 ULK2 ULK3 ULK4 UVRAG VPS11 VPS18 VPS26A VPS33A VPS35 VPS8 WDR45
Column: 41467_2026_76711_MOESM4_ESM.xlsx-Figure_1-Unnamed_1

Paper: PMC13601514
